Paper: PMC9805129
Source: Rummagene, which extracts columns of genes from supplementary tables. Genes are given as human symbols even where the study used another organism, and not in the table's order.

Column: BPH-179-4958-s001.docx-0-Gene
Caption: the reference gene RPLP0 (Akamine et al., 2007). Primer sequences are listed in Table **S1**  Table S1: Primer sequences Table S2: Antibody suppliers and catalogue numbers  Click here for additional data file
Genes (8): ACTA2, CNN1, ITGA4, ITGA9, NANOG, RPLP0, SVEP1, TAGLN
